Paper: PMC8196429
Source: Rummagene, which extracts columns of genes from supplementary tables. Genes are given as human symbols even where the study used another organism, and not in the table's order.

Column: 40104_2021_590_MOESM1_ESM.docx-0-Protein; 40104_2021_590_MOESM1_ESM.docx-0-Gene
Caption: transcription was performed using the PrimeScript RT reagent kit (Takara, China). Primers (Supplementary Table **1**)  Additional file 1: Supplemental Table 1. Primers used for the q-PCR of the target and reference genes
Genes (33): GPX2 GAPDH PCK2 PPARG SELENOV TXNRD3 SELENOI GPX1 SELENOS GCK AKT1 SELENON SELENOK SELENOM SELENOH TXNRD2 MSRB1 SELENOO SELENOP INSR DIO3 FASN SELENOT DIO1 DIO2 GPX6 SELENOF SEPHS2 SELENOW SREBF1 TXNRD1 GPX3 GPX4
